Paper: PMC12366411
Gene lists read by software from the paper's tables and supplementary files (Rummagene). Names were converted to human gene symbols, whatever the organism studied; row order is not kept.

Column: 13071_2025_6979_MOESM1_ESM.docx-1-Gene
Genes (7): LAG3, PDCD1, CD24, GAPDH, HAVCR2, CTLA4, BTLA

Column: 13071_2025_6979_MOESM1_ESM.docx-3-Gene_markers
Genes (37): NRP1, KIR3DL1, MS4A4A, ITGAM, NOS2, CD3E, KIR3DL2, CD40, CD68, CD79A, CCL2, KIR2DL4, HLA-DRA, HLA-DPA1, HLA-DPB1, CD8A, CEACAM8, IL10, ITGAX, CD19, IRF5, CD86, CD8B, KIR2DL3, VSIG4, KIR2DS4, PTGS2, CSF1R, KIR3DL3, CCR7, HLA-DQB1, CD3D, CD22, CD163, CD2, CD1C, KIR2DL1
